Paper: PMC5473733
Gene lists read by software from the paper's tables and supplementary files (Rummagene). Names were converted to human gene symbols, whatever the organism studied; row order is not kept.

Column: mmc4.xlsx-DEGs-Table_S4
Caption: categories to maximize the specificity of the enrichments. The unfiltered enrichments are available in **Table S4**  Table S4. Gene Ontology Enrichments of YY1-Bound Genes
Genes (140): HEXIM1, RETSAT, H2AC11, MAP4K3, TNS3, DNMT3A, H2BC21, REX1BD, LTB, FHIP2A, JMY, RFX2, PITPNM1, COMMD4, BAIAP2L1, GJC1, EVC2, RPL17-C18orf32, MYOF, TSPAN4, AXIN1, MARVELD1, DOCK7, CCR9, IL4I1, FAABTP, TRPC1, PCDHGC3, ILDR2, ITGA3, ILDR1, PRKAB2, TMOD2, MEF2B, CABLES1, FCRL4, CDKN1A, NFATC1, NABP1, SEC31B, AKIRIN1, FAM171B, APBB2, KCNMA1, TSPAN3, DBNDD1, DPH3, CCR1, CCDC144A, PAPLN, LPCAT4, STRA6, H3C6, ABCD2, RNF11, H2AC19, RGMB, GPR146, EIF4A2, ABHD17C, H2AC6, NFIL3, UBE2Q2, PRXL2C, AKAP6, CIRBP, COL4A3, PLAG1, ABCA3, TEAD4, DCBLD1, CRTC3, H3C15, LGR4, DOT1L, H3C14, IP6K2, PHLDA3, PLD4, RASAL1, SPARC, NUMBL, COL6A1, CTIF, SFMBT2, ARL6IP5, COL4A4, SCD5, FARP1, DRC4, KIAA1217, H2AC13, TM9SF2, SUPT3H, KIAA1586, PARP3, TANC1, DLG5, SH3PXD2A, CD86, PFN2, NECTIN1, ZMPSTE24, AEN, SYNE3, NCOR2, ZBTB8A, H2AC18, SEMA4A, H3C10, AGRN, LZTFL1, POU2F2, DZIP1, HSPG2, RABGGTA, ZNF793, DENND5B, IGF1, HPCAL1, ELOA, ABCA12, NCF1, H2AC21, IVL, MARCKSL1, COL6A2, H2BC17, TIE1, NID1, RAB20, TP53I3, PCDHGA6, SKAP1, OTUD7A, IL16, SUSD6, EVC, MARCHF3, TRAM2

Column: mmc4.xlsx-DEGs-Unnamed_2
Caption: categories to maximize the specificity of the enrichments. The unfiltered enrichments are available in **Table S4**  Table S4. Gene Ontology Enrichments of YY1-Bound Genes
Genes (322): SH3PXD2A, LRRC14, PHLDA1, ACSS2, ASF1A, KIAA1586, P2RX4, AGRN, LPCAT4, DST, DLG1, H2AC13, CIRBP, ARHGAP42, CGNL1, TP53I3, GPR146, PRSS16, CCR1, ZDHHC2, TSPAN4, MARCKSL1, STXBP2, VPS35L, DNMT3A, SYNE3, AKIRIN1, NABP1, DOT1L, EIF2A, IVD, MRPL57, IKZF3, TNFAIP2, CSRP2, MEIS2, SEC24C, SLC25A45, BICD1, ARID5B, SSTR2, CAMTA2, ATG13, CHST3, TIFA, DRC4, PRKAB2, RGMB, FHIP2A, RPLP1, PPM1A, MID1IP1, MAP2K5, RNASEH2B, CRTC3, ABCA12, RNASEH2C, UBE2Q2, IGFBP4, ADTRP, DUSP22, CRY1, EDA2R, ZBTB8A, KLHL29, H3C8, SFMBT2, AKAP6, H3C15, TSPAN3, MEF2B, IGF1, MAP4K3, TIE1, TRPC1, H2AC18, RPS16, SERPINB6, ANO9, ZNF775, OXER1, CABLES1, SKAP1, HEXIM1, RFX2, CTNNA2, TPM1, RAB20, TIAM2, UBE2H, REX1BD, TUBGCP3, CORO1C, PCDHGB3, RPA2, PAPLN, RPL17-C18orf32, STRA6, AGPAT4, MDM2, KIAA1671, IP6K2, ILDR1, GJC1, CDKN1A, EIF4A2, REEP5, PCSK6, H4C12, ABCA3, PARP3, JMY, PCDHGB6, ILDR2, CTIF, FAM171B, LGR4, FUCA1, FAABTP, TIPARP, ATP1A1, H2AC6, FHL2, DENND5B, MUC19, MYOF, STAP1, TOGARAM1, ATIC, H2AC4, KIF3B, CAND2, H3C10, RGS12, PAK6, CCNG1, MEGF9, NFATC1, PTPN18, IDE, DLG5, TNS3, LZTFL1, CCDC73, WBP1, HSPG2, FOXP2, ATP13A1, SUPT3H, FARP1, CPEB1, HMCES, NCOR2, TCL1A, MEX3D, AUTS2, H3C6, SMC1B, NBEA, H2AC21, MTERF4, SNX8, KIF21A, ABCD2, EVC2, H3C13, H2BC17, APBB2, H2AC7, DDX60L, LOXL3, PLD4, SERINC1, RIN3, STK11IP, DPH3, H2AC19, KIAA1217, COMMD4, NFIL3, SEC31B, EVC, ABHD17C, SLBP, POTEG, TRAM2, ELOA, ARL15, H3C14, FN1, DOK3, TTC31, ZMPSTE24, ZNF768, ZNF772, AFDN, LTB, IL16, CCDC144A, CANX, RAB39B, SGCB, PTEN, CAMK2D, NID1, PLEKHG4, PABPC1, NEIL1, COL4A3, TM9SF2, OPN3, SESN2, DOCK7, PITPNM1, TNIK, CIART, INPP1, PFN2, KCNMA1, COL6A2, PINLYP, RETSAT, TANC1, BAIAP2L1, IMPA1, TMOD2, RABGGTA, AKAP5, AIG1, CRMP1, CD99L2, NECTIN1, PPAN, RNF11, ATOX1, SIK3, SCD5, RGS6, PCDHGC3, ZMYM2, STMN1, PLAG1, NEDD4L, TEAD4, F2R, CFAP298, H4C9, IRF4, FCRL4, LMCD1, SEMA4A, LDLRAD2, PHLDA3, H2AC16, KIF1B, TEC, RASAL1, SH3BP5, ABI3, MEA1, GPR35, CRYBG3, FMNL1, H2BC21, SUSD6, KCTD1, H2AC20, COL6A1, SV2A, DZIP1, OTUD7A, ITGA3, TNFRSF4, ATP2A2, PLSCR1, H2AC11, IVL, LIPA, PITPNA, HELZ2, NUMBL, H2AC14, DDX60, HPCAL1, NCF1, GPER1, PRXL2C, ZAP70, DBNDD1, ZNF793, CD72, CCR9, POU2F2, MARCHF3, IL4I1, CD86, MARVELD1, RYBP, AXIN1, BANK1, COL4A4, AEN, RUMY3, BOLA1, H4C5, PRDM11, PCDHGA6, ARL6IP5, ACTMAP, TP53INP1, IFI27, KIF5C, EXD2, POP1, IL18RAP, DCBLD1, AEBP2, SPARC, NIPAL2, GADD45G, MAPKAPK5, PCDHGA10

Column: mmc4.xlsx-DEGs-Unnamed_4
Caption: categories to maximize the specificity of the enrichments. The unfiltered enrichments are available in **Table S4**  Table S4. Gene Ontology Enrichments of YY1-Bound Genes
Genes (44): SEMA4A, PCDHGC3, TOGARAM1, SPARC, SH3PXD2A, ARHGAP42, DLG5, DRC4, SUSD6, DCBLD1, PARP3, ABCD2, FARP1, ZNF793, ZBTB8A, FUCA1, RNASEH2C, DZIP1, RETSAT, OTUD7A, MARVELD1, NIPAL2, TEAD4, TSPAN4, OPN3, FCRL4, SUPT3H, ITGA3, IVD, EVC, RAB20, EVC2, SCD5, CFAP298, APBB2, AFDN, MARCHF3, PCDHGB3, AKAP6, UBE2H, DENND5B, SMC1B, PHLDA1, H3C6

Column: mmc5.xlsx-LCL_Genes_recurrent_DEAs-Table_S6
Caption: (Table S5). We identified 152 DEGs between proband and control LCLs (Figure 4B and **Table S6**)  Table S6. Differentially Expressed Genes
Genes (1246): DCHS1, SHF, MIF, RPS19BP1, COMTD1, ZNF282, GPR183, LMO2, GNA15, HNRNPAB, TNFRSF18, MZT2B, CARD11, TSPAN12, PTPRG, TUG1, GIMAP7, HLA-DQA2, IFIT1, CD38, LGALS1, NFYA, TPBG, G0S2, KLHL17, GIMAP1-GIMAP5, EGR3, CPT1A, PLXNB1, CFAP57, IFIT3, HK2, RNF19A, DACT1, ADD3, LAD1, RAB42, ARHGEF28, DCHS2, LRRC26, B2M, AFF1, LARP4, SHOX2, NCAPG, TLN1, GOLGA8A, RB1, BHLHE22, DBNDD1, UBE2J2, NACC1, MYDGF, SSTR3, CARMIL1, RBM15B, ZNG1A, ARL4C, DOK4, ALKBH7, CXCR3, ANKS6, VDR, CDH2, PDZD2, HMG20B, IQGAP3, DENND4A, HILPDA, TNFSF14, GOLGA2, MYO1B, PFKFB4, CHDH, UQCR11, POLQ, CAPN3, FRYL, PTPN14, ZMPSTE24, VWA1, UST, SERINC2, MKNK2, NRIP1, DEPDC1, ANKRD9, RNF157, SEC31B, TBX21, AQP3, APOL2, SNRPE, LIPH, STAG2, ERICH5, NFKBIE, CCNG1, RPS2, MAP3K14, RIOX1, ADCY6, ZBED3, STX7, EVC, VPS51, BASP1, LMO3, RCBTB2, PIGR, ATM, CFP, MNX1, FLT1, FSCN1, PTK2, TIE1, DSCAML1, SELENOH, ELK1, UBE2G1, P2RX7, SPRY1, RELCH, SLC2A3, MRPL28, LEF1, REV3L, IGSF1, NFAT5, PHF21A, PARD3, GUCY1B1, SLC16A3, RPL13, CCL4, RIMS3, TOM1, FRMPD2, PTPN22, RAB38, EFR3B, CCNL1, TBC1D3C, LGALS3BP, C20orf204, ARHGEF11, PARP15, TMEM163, WSB1, BTLA, AMOTL1, DNAH1, MUC13, DPP4, KIF1C, ADAM19, FTL, CCL22, IFNGR1, NREP, CMPK2, MARCKS, KCNJ12, DLGAP5, MVB12A, KCNA1, PRDX5, IL1R1, SH3BP5, SYNPO2L, SOX5, GPER1, KAZN, RASSF4, APBB3, FSTL3, CDC42EP4, CCDC71L, DUS3L, IFI27, AURKAIP1, TUBB2B, BHLHE41, EEF1G, RINL, YBX3, SC5D, ADA, JAML, CDH1, TNS1, ASPH, DTX4, KIF14, OAS1, DNMBP, UBASH3B, RXRA, NFIB, BLOC1S5, ASB2, ABHD8, H1-4, CCDC88B, SF3A2, FHOD3, RFC3, SCAF1, KNTC1, RGPD8, IVL, MSC, RBM42, GBGT1, TMEM167A, NCF2, ZNF865, LAPTM4B, SAMD9L, CCR1, EPAS1, GPR153, BRCA2, RUBCNL, DMTF1, ISOC2, IGFBP2, RPS26, GIPC1, CREB3L1, ASS1, LAGE3, ELF3, CKAP4, DENND1B, PITPNC1, GCNT1, REXO1, NDRG1, SMIM14, BST2, SMIM3, HAPSTR1, CD55, IRF2BP1, RASSF6, SACM1L, SV2B, ARID5A, APBB1, NCKAP5L, CEP192, JCHAIN, ARHGAP6, TMTC1, CYP1B1, OXER1, MAP1S, ST3GAL2, SETBP1, ZDHHC6, NDC1, TBKBP1, PBX3, STUB1, ACTN1, CCL4L1, ADM, DNAJC13, SIRPA, PABPC4, MZT2A, MS4A1, GPCPD1, TUBA8, METTL3, DLGAP1, LILRA4, CNOT12, RPS20, CHCHD10, SUGP2, GADD45B, TPRG1, ABHD17A, PRDM1, DDIT4, HSPG2, VEGFA, LENG8, MIOS, CAVIN3, RBPMS2, HYPK, TYMP, CCDC167, IL1R2, WDR91, FSD1L, SEC11C, FCRL5, RFLNB, CERS6, MICAL3, KCNN3, PBXIP1, RHOU, DDX54, HAVCR2, MBNL1, MREG, GLIS3, BCL7C, SHISA8, MCRIP1, FAAP20, TMX3, GTSF1, PTAFR, ACSL4, SLFN5, C2CD5, LRRC1, SLC43A2, ATP1B1, GIPR, CD244, CPXM1, EGR1, TNIP1, GPR146, CST3, EPS8, PTAR1, KLHL13, POLR2E, KLF15, CDT1, ZNF316, MTTP, SOCS3, SMG1, RALGPS2, PKHD1L1, TPRN, TCF7, ADGRG5, EMID1, STK17B, SOX9, EFEMP2, EFNA5, PRSS21, TFPT, PPP1R14B, HNRNPH2, CCDC107, ZNF358, NEIL1, CD164, HNF4G, PLD1, NCOR2, DRAP1, ATP5F1D, RNF187, BAD, YJU2, ZBTB40, PARP9, FAM167A, DSC3, PEX5L, STAT5A, RHOB, MAD1L1, CEPT1, UBE2QL1, PAN2, OAS3, FXYD2, HECW2, TNK2, H1-2, GCAT, FGL2, AP1S2, ZBED1, P4HA2, DUSP2, CYB5R2, ITIH4, LRRK2, GTF2H2C_2, BTNL9, SYNPO, ZFPM1, CYTH1, RPS25, WDR90, SLAMF1, BIRC3, OASL, LMNA, ARMC5, ZNF770, RTN2, KNL1, YIPF2, TOMM40, GLT1D1, HDGFL2, F13A1, ADGRV1, STARD9, FKBP8, PGP, FBXO17, INAVA, ABCE1, CCDC106, PPP1R15A, ABCA12, KLF2, S1PR4, METRN, NAPRT, ERAP2, TBX15, ST14, PEG10, GPC4, VSIR, MYH9, CEMIP2, CLK1, MZB1, IER5, ZNHIT1, SIX3, RASA1, ABCC9, GBP5, H1-0, CAPZA1, DPP9, ZNF503, VIM, LGALS8, SLC39A10, ZNF395, F8A3, SLC66A2, FOXA3, GLRX5, NCKAP1, MACC1, HERC1, MYO9B, DPY19L3, SOCS1, PGLS, SCYL1, RASA4B, NAPSA, ECH1, ADAT2, POFUT4, JPH4, ZNF525, PRLR, SRSF10, PRPF39, PLEKHM2, NKTR, RUMY1, UBE2S, CAPG, ZSWIM4, SPIN3, GPR160, SYPL1, ZNF787, ZNF579, CPT1B, GRAMD1A, TMEM134, HMX2, TRPM2, SAMD9, PLXDC2, IDI1, ANO9, FOXG1, SH3RF3, PARD6G, PRR18, GDF15, CCSAP, NEURL3, LY6E, DUSP4, FAM81A, SLX9, BLTP1, PABPC1L, PRRC2A, TMTC2, EFR3A, SH3TC1, SOX4, DNAH17, MYO6, SH3BP1, JUND, EMX1, LRRC32, EPB41L2, NPR1, WWC1, SIK1, TNFRSF19, DENND1A, EVI2B, WFS1, A1BG, P3H2, SLFN11, FGFRL1, RHOV, GAS2, TCN2, CCR6, PRF1, HFE, RGS2, PLA2G4C, SKAP2, FUT7, SAMD1, ATP2B1, RPL36, PABPN1, CYP7B1, PNKD, ARMCX4, SH2B2, VEGFB, FBRS, TMPRSS3, SLC7A6, CDC42BPA, TNRC18, CCL3L3, PARM1, NCKAP5, VSNL1, ZNF692, MVP, FRMD4A, NSG1, MAN2A2, ZNRF1, LPGAT1, MT2A, EPOP, TPGS1, GRWD1, ANK1, AGAP4, RABAC1, MCRIP2, PRKCA, AGRN, SPIRE1, IRF5, MAP7D2, CIC, CCDC85B, FARSA, KHDC4, RPS19, MAT2A, TMEM119, RUNX3, BIRC7, TSC22D3, OGFR, ILDR2, CDK5RAP3, MYO1F, TBC1D9, OGDHL, C1orf115, ROBO1, IGF2BP1, SORBS3, TVP23A, HLA-DRB5, MRPL12, ZNF775, DNHD1, PPP1R26, MYADM, DENND5A, MRPL4, ZBED5, RPL18, ATP5MF-PTCD1, ELOB, FBRSL1, AP5B1, VASP, FABP3, SLFN13, DHRS13, COX5B, INSIG2, SPART, HERPUD1, FOXP4, DHX15, RRBP1, SWAP70, ASPM, MPG, GMFB, GIMAP5, SLC39A3, BBLN, DCP2, LY9, FNDC3A, HNRNPU, SLC5A3, HCK, CELSR1, ARID3B, PUM2, GRM8, PTPRJ, LBR, FGFR4, MMP7, EGR2, ITGA4, SFPQ, ISG15, PHC3, SCRIB, FAR1, BAG3, SCARF1, PCED1A, AUTS2, ITGAX, HYOU1, MBD2, SDC1, HMOX1, NFATC4, ZBP1, BSG, VAMP1, SLC39A14, ACOT2, MTCL3, NRARP, MAL, SELENOM, DYRK2, GAMT, BCL7A, TUBB2A, INPP5F, MRC2, MDGA1, PIM3, ALYREF, TSPAN33, PPWD1, CRIP1, HLA-C, CREB5, FAT1, ATF5, H4C3, CNIH1, CLTB, ENO2, IVNS1ABP, EPDR1, NCF1, IL4I1, BMP2, HPCAL1, CEP131, BTN3A1, NRGN, NFIC, F2RL3, DGKD, MAP1B, CYP1A1, RNF207, RRAGD, UHRF2, IFITM3, CYS1, DOHH, VARS1, CTSB, STAG3, WDR89, MYRF, P4HB, BICRA, KCNC4, NAV2, CEBPB, OGT, PALD1, TCL1A, ZNF628, CACNA1E, ZBTB33, HOOK1, ZGRF1, HAAO, CDK5R1, FUCA1, TTN, HES4, SAMD10, CHORDC1, PRDX2, TRIM71, CALR, FURIN, XRN1, C8orf82, KIAA1549L, HEY1, TSPAN11, H2AX, TMC6, TGFB1I1, TXNDC5, TMEM140, CTSD, BLK, ID3, IL2RB, SERPINB1, ZSWIM9, CAPN15, TTK, POLK, CBX4, FNIP2, EVA1B, NCR3, DAPK3, CHAC1, RAD23A, PDXP, TTLL3, GOLGA8B, ADCY1, PIEZO2, MAPK13, BCL2L2-PABPN1, SASH1, PIM2, TNFRSF11A, LIN7A, MGLL, ACKR3, ARL6IP4, RBM38, ZNF219, QSER1, GADD45A, CSF1, MMP15, CD96, CASP1, FEM1A, LSP1, LOXL3, TOR4A, NRXN3, NPIPA5, PPFIA4, HNF1B, TLNRD1, PLBD2, TBXT, TNFSF10, RUNX1, PHLDA3, BAIAP2L1, CXCR5, MCAM, MSX1, ZYX, ATAD3A, LAMB1, PRRT3, WNT10A, KIFC2, LARP6, TRANK1, RAD54B, TIA1, SART1, C5AR1, CYTH3, ZNF629, A4GALT, TGM5, ANTKMT, RGS10, NLRP2, DZIP1, PLAC8, TMEM256, NLRC5, MXRA7, MST1, TIGD5, TRIO, SCML1, PHRF1, RPL35, CCNL2, MATCAP1, FAM156A, NEMP1, ANO10, WDR11, CLK2, EMC6, GYS1, UBXN1, PTK7, SOX12, GUCY1A1, AFAP1L2, ZNF362, CPNE3, COL6A1, ADAMTS7, NDUFB11, JUNB, RAB31, CLEC17A, KCNMA1, NFKBIL1, CREBZF, RANBP6, EEIG1, CCNT2, SESN2, TAF15, NENF, RPS9, SLC47A1, GABRB2, CHLSN, TCIRG1, IFITM1, TMEM160, BORCS6, CLDND1, ADGRE1, RHEX, KYNU, ALG8, TIMM29, PSMB10, CHL1, ANXA1, MGAT5, RPS17, RSRP1, XBP1, ANKRD11, MAP7D1, TRIM11, AGAP6, CCDC198, NOL4, AHNAK, ZBTB7A, RTL6, TBC1D4, KIAA0513, RIMKLB, UBC, NPIPB5, GRAMD1B, SYTL3, ZSCAN18, CRYM, PTPRK, MEF2B, UBALD2, COX17, CEP152, HIC1, ARRDC3, SPSB1, R3HDM4, SLC38A10, SNTB1, NOTCH2, CAND1, MARCHF2, BCR, ATP11C, KRT7, PDIA4, SDF2L1, PLA1A, NBPF8, FGR, CYP27A1, ADRM1, TRAPPC12, SERPINA1, H1-10, SRF, CRTAP, USP14, SERPINB9, LTB, PTPN12, CNKSR3, CCDC74A, LARGE1, SQSTM1, MICOS13, KLF16, PAXBP1, CD4, FCGR2A, NOP53, CPTP, GADD45GIP1, TLN2, MXI1, EPHB1, PNMA8A, TPP2, GRAP2, SLC6A8, CD69, ARID3A, DTX1, EXOSC6, RPSA2, SLCO2B1, TRAM2, USP34, TGFB1, PER3, GSAP, IFI44L, FCGRT, IFIT2, TRAPPC9, MAMDC4, RBPMS, PMVK, ITGB2, PDGFA, HLA-DQB1, HEBP2, EMILIN1, EVI5L, ACSM3, FKBP2, ZAP70, SLC12A7, FAM169A, EBI3, FHL1, FYN, CACNB2, HABP4, ZDHHC21, DNASE1L3, FBXO46, RGS1, EDRF1, CCR7, BHLHA15, KIAA1217, GOLM1, CHST2, TGM2, MRPL41, NDUFB7, ARPC4-TTLL3, CRIM1, CLIC6, TNFSF11, CXCL12, ZDHHC17, PTK2B, RASGRP4, CMKLR1, MAP4K4, DAPK1, UBE2M, XAF1, BIRC6, ARHGEF17, SACS, EGLN3, NUBP2, NACC2, RLF, CCL3L1, SIDT2, GAS7, ECI1, TIMD4, FAM171A1, SAMD5, GAK, COL5A1, MYRIP, GPAT2, RIMBP2, TIAM2, EHD1, RAPGEF2, F8A2, CADM1, SNRPG, FAM13A, PPDPF, TRAF5, TGFBR3, RBM5, TBC1D8, ITGB3, CYBA, YEATS2, TNFRSF8, BEX3, ZNF385A, IFIH1, TRIM66, PROB1, LPAR6, CRELD2, ITIH1, GEN1, KCNK1, IL32, SHANK2, SGTA, ADAMTS12, THOP1, FCGR2C, P2RX1, ATP13A3, USP15, NIBAN3, FANCL, SDF4, DSC2, ID2, AEBP1, IL18R1, STK11, RPL39, TUBGCP6, CDKN2A, SLC37A2, GJA3, MCTP2, PHGDH, FDXR, ZNF777, IFI6, C1orf122, UBXN6, ATRNL1, LAG3, ATAD2, MAN2A1, CTSZ, TSR3, PKN1, TIAM1, DPY19L1, PHACTR2, ARHGAP44, SCAND1, CDCP1, SLC7A7, MACROD2, MYSM1, CLEC2D, CCL3, SLC15A3, ADM2, MICALL1, SIL1, ATP1B2, CARD9, VAT1, APRT, ADAM23, OPHN1, LTA, IFI44, PKN3, CD6, NRG2, P2RX5, PRRX1, NME2, GOLIM4, ECE1, TNFRSF21, TBC1D10B, FAM174C, CBX6, WNT11, ZDHHC14, PKIG, BTAF1, PTGS1, HDAC7, APOL1, SSR4, APELA, ADARB2, AQP9, CCNI2, FLYWCH2, FOXO3, STEAP1, DMXL2, PADI2, DAAM2, IGLL5, FBN1, PRDM15, KDM3A, HNRNPA0, ITGB8, PODXL2, ITGA5, L1CAM, KLK1, CGN, USF2, VCAN, CCDC102A, SLC44A1, ENTPD2, CD83, BATF, HSPA1A, CD300A, GDA, ETV4, SSBP4, RPRD1A, KHSRP, BRD4, AKAP11, FLOT2, PRKCH, CKB, FAM174B, GBP4, RBM14-RBM4, SRP9, FARP1, IPCEF1, SPATC1L, SMCHD1, RRP1, KLF3, RAB11A, PGGHG, GSTM1, WDFY4, TMOD1, IGFBP4, GPX1, IKZF2, APAF1, CDC34, TAPBP, IL6ST, ABCA3, RNF126, GLB1L2, MAP2K2, SYNE2, SEMA6A, IL6R, FEZ1, PARP14, MCC, MEPCE, ZNF205, ISG20, SELL, PRAG1, GATAD2A, PRPF6, CD180, PPP1R9B, ALKBH5, CALM2, KIF26B, TCAF2, PFKFB3, ASAH1, COL19A1, CASK, HAGH, P4HA1, REC8, AMOT, TSC22D4, MYL9, PIP5K1C, ETV7, KLHL9, BTN3A2, NPNT, GPX4, IFT80, PLOD2, S100A6
